Paper: PMC5650276
Gene lists read by software from the paper's tables and supplementary files (Rummagene). Names were converted to human gene symbols, whatever the organism studied; row order is not kept.

Column: oncotarget-08-73483.nxml--Gene
Caption: comprehensive myeloid marker panels have been established and are used in clinical practice (Table **5**)  Somatically mutated genes detectable in patients with MDS and CHIPMDSNRASDNMT3ASF3B1IDH1GATA2KITTET2NPM1EZH2JAK2CBLKRASETV6FLT3IDH2TP53PRPF8SRSF2CEBPAASXL1U2AF1RUNX1BCORZRSR2STAG2
Genes (25): ASXL1, BCOR, CBL, CEBPA, DNMT3A, ETV6, EZH2, FLT3, GATA2, IDH1, IDH2, JAK2, KIT, KRAS, NPM1, NRAS, PRPF8, RUNX1, SF3B1, SRSF2, STAG2, TET2, TP53, U2AF1, ZRSR2
